Paper: PMC9022092
Gene lists read by software from the paper's tables and supplementary files (Rummagene). Names were converted to human gene symbols, whatever the organism studied; row order is not kept.

Column: ECE3-12-e8865-s001.docx-1-Gene
Caption: while S. subtilis is distributed in southern Russia from the river Don eastwards (Supplementary **S1**)  Supinfo S1  Click here for additional data file
Genes (13): MT-ATP6, MT-ATP8, MT-CO1, MT-CO2, MT-CO3, MT-CYB, MT-ND1, MT-ND2, MT-ND3, MT-ND4, MT-ND4L, MT-ND5, MT-ND6

Column: ECE3-12-e8865-s001.docx-3-MEME
Caption: while S. subtilis is distributed in southern Russia from the river Don eastwards (Supplementary **S1**)  Supinfo S1  Click here for additional data file
Genes (6): MT-ATP6, MT-CYB, MT-ND1, MT-ND2, MT-ND3, MT-ND5

Column: ECE3-12-e8865-s001.docx-3-Unnamed_6
Caption: while S. subtilis is distributed in southern Russia from the river Don eastwards (Supplementary **S1**)  Supinfo S1  Click here for additional data file
Genes (5): MT-ATP6, MT-CYB, MT-ND1, MT-ND2, MT-ND5
